Paper: PMC11538887
Gene lists read by software from the paper's tables and supplementary files (Rummagene). Names were converted to human gene symbols, whatever the organism studied; row order is not kept.

Column: jtim-12-5-jtim-2024-0012.nxml-Table_1-Primer_name
Genes (6): AR CREB1 FOS GAPDH JUND TP53
